Gene lists read by software from the paper's tables and supplementary files (Rummagene). Names were converted to human gene symbols, whatever the organism studied; row order is not kept.

Genes (130): AEN, AIRE, AKAP3, ALPG, ALPL, ALPP, AOC2, ART5, ATP12A, BRDT, C19orf84, CAMP, CCL26, CFAP95, CGB8, CLDN19, CLDN6, CLEC4D, CNMD, COX8C, CRYBA4, CRYGD, DCAF4L2, DDX43, DEFB124, DNMT3L, DPEP3, DPPA2, DPPA3, DPPA4, DPPA5, ERVH48-1, EZHIP, FBN3, FGF4, FOXH1, FOXI3, GATA5, GDF3, GIP, GPHA2, GRM4, GSTA3, HDGFL1, HYAL4, IGF2BP1, ISM2, ITLN2, KCNV2, KHDC3L, L1TD1, LEFTY2, LHX1, LIM2, LIN28A, LIN28B, LUZP4, MAFA, MAGEB1, MAGEB2, MAGEC1, MIXL1, MT1H, MT4, MYL7, MYMX, NAA11, NANOG, NANOGP8, NKX1-2, NKX6-3, NLRP7, NMRK2, NODAL, NPAS1, NPPB, NR5A1, NR6A1, NRK, OOEP, OTX2, OXT, PDCL2, PIWIL1, PIWIL2, PNMA5, POMC, POU5F1, PPM1N, PRDM14, PRODH, PRR20G, PYY, RBM46, RBMXL2, RBPMS2, RNASE10, RPL10L, SALL4, SHPK, SLC16A10, SLC2A14, SLC5A5, SLC7A3, SOAT2, SP8, SPSB2, SUSD2, TCF15, TDRD12, TKTL1, TNFRSF8, TRIM61, TRIM71, TRIML2, UTF1, UTS2R, VENTX, VRTN, ZFP42, ZFP57, ZIC3, ZNF560, ZNF578, ZNF676, ZNF728, ZNF729, ZNF90, ZSCAN10, ZYG11A
Column: 13062_2025_598_MOESM2_ESM.xlsx-Table_S7_cluster_genes_PanCan-clst_46

Genes (15): H1-2, H2AC6, H2AC8, H2BC12, H2BC21, H2BC26, H2BC4, H2BC5, H2BC6, H2BC8, H3C10, H3C6, H4C11, H4C8, H4C9
Column: 13062_2025_598_MOESM2_ESM.xlsx-Table_S7_cluster_genes_PanCan-clst_47

Genes (53): AKAIN1, B3GNT4, C14orf39, CALCA, CAMK4, CARTPT, CGA, CHRNA3, CHRNA5, CHRNB4, CYB561, DBH, DGKK, DLK1, DRGX, EGFLAM, EPHA8, FAM163A, FGF10, GCH1, GDPD5, GFRA3, HAND1, HAND2, HMX3, IGF2, INSM2, INSRR, ISL1, LCN1, LINGO4, MAB21L2, NPFFR2, NTRK1, PENK, PHOX2A, PHOX2B, PROKR1, PTGFR, RD3, RTL1, SERTM2, SLC18A1, SLC18A2, SLC35D3, SLC6A2, SLC7A4, TBX20, TFAP2B, TH, TLX2, TMEM114, TPBGL
Column: 13062_2025_598_MOESM2_ESM.xlsx-Table_S7_cluster_genes_PanCan-clst_49

Genes (13): BPIFA1, C16orf89, GGTLC1, NAPSA, NKX2-1, ROS1, SCGB3A2, SFTPA1, SFTPA2, SFTPB, SFTPC, SFTPD, SLC22A31
Column: 13062_2025_598_MOESM2_ESM.xlsx-Table_S7_cluster_genes_PanCan-clst_50

Genes (133): ABHD14B, APRT, ATP5MC2, B9D2, BTF3, C12orf57, CCDC61, COMMD6, CSKMT, DMAC1, DNAJC4, EEF1B2, EIF3F, EIF3K, EXOSC5, FAM89B, FAU, FBL, GARIN5A, HINT1, IGBP1, IMP3, IMPDH2, JAGN1, KAZALD1, LSM7, LYRM4, METTL26, NACA, NOP53, PGLS, PHB2, PMF1, POLL, POLR1H, PPP1R35, PTRHD1, QARS1, RACK1, RPL10, RPL10A, RPL11, RPL12, RPL13, RPL13A, RPL14, RPL15, RPL18, RPL18A, RPL19, RPL21, RPL22, RPL22L1, RPL23, RPL23A, RPL24, RPL26, RPL27, RPL27A, RPL28, RPL29, RPL3, RPL30, RPL31, RPL32, RPL34, RPL35, RPL35A, RPL36, RPL36AL, RPL37, RPL37A, RPL38, RPL4, RPL41, RPL5, RPL6, RPL7, RPL7A, RPL8, RPL9, RPLP0, RPLP1, RPLP2, RPS11, RPS12, RPS13, RPS14, RPS15, RPS15A, RPS16, RPS18, RPS19, RPS2, RPS20, RPS21, RPS23, RPS24, RPS25, RPS26, RPS27, RPS27A, RPS28, RPS29, RPS3, RPS3A, RPS4X, RPS5, RPS6, RPS7, RPS8, RPS9, RPSA, SELENOH, SFXN4, SLC25A38, SMIM26, SNRPD2, SS18L2, SSR2, SWSAP1, SYCE1L, THG1L, TPT1, TRAPPC6A, TRIR, UBA52, UFC1, UXT, YBEY, ZNF511, ZNF524, ZNF581
Column: 13062_2025_598_MOESM2_ESM.xlsx-Table_S7_cluster_genes_PanCan-clst_51

Genes (13): MT-ATP6, MT-ATP8, MT-CO1, MT-CO2, MT-CO3, MT-CYB, MT-ND1, MT-ND2, MT-ND3, MT-ND4, MT-ND4L, MT-ND5, MT-ND6
Column: 13062_2025_598_MOESM2_ESM.xlsx-Table_S7_cluster_genes_PanCan-clst_53; 13062_2025_598_MOESM2_ESM.xlsx-Table_S8-clst_60; 13062_2025_598_MOESM2_ESM.xlsx-Table_S9-clst_71

Genes (34): A4GNT, AQP8, CALHM3, CASR, CEL, CELA2A, CGB5, CHST4, CLPS, CPA1, CPA2, CPB1, CRISP2, CRISP3, CTRB1, CTRB2, CTRC, GCG, GP2, KCNK16, PLA2G1B, PNLIP, PPY, PRSS1, PRSS2, REG1B, REG3A, REG3G, SCTR, SFRP5, SHISAL2B, SLC30A8, SYCN, UCN3
Column: 13062_2025_598_MOESM2_ESM.xlsx-Table_S7_cluster_genes_PanCan-clst_58

Genes (12): CALR, COPG1, DAP, GLMP, GUSB, HDLBP, MANF, P4HB, PDIA3, PDIA4, PDIA5, TMEM214
Column: 13062_2025_598_MOESM2_ESM.xlsx-Table_S7_cluster_genes_PanCan-clst_59

Genes (11): ABCC11, ANKRD30A, CLPSL2, CYP4Z1, FOXI1, FSIP1, LMX1B, MUCL1, OBP2B, PIP, SCGB2A2
Column: 13062_2025_598_MOESM2_ESM.xlsx-Table_S7_cluster_genes_PanCan-clst_74

Genes (7): CSAG1, CTAG2, MAGEA1, MAGEA10, MAGEA12, MAGEA3, MAGEA6
Column: 13062_2025_598_MOESM2_ESM.xlsx-Table_S7_cluster_genes_PanCan-clst_75

Genes (2016): AACS, ABCE1, ABCF2, ABHD1, ABHD3, ABRACL, ACAD9, ACAT2, ACBD6, ACBD7, ACOT7, ACP1, ACTG1, ACTL8, ACTR3, ACTR3B, ACTR6, ACYP1, ADA, ADAM11, ADCY3, ADIPOR2, ADISSP, ADSL, AEBP2, AEN, AFG2B, AFG3L2, AFMID, AGBL5, AGMAT, AGMO, AGPAT5, AHCY, AHSA1, AIMP2, AK4, AKIP1, AKIRIN2, AKR1B1, AKR1E2, ALDH8A1, ALDOA, ALDOC, ALG10, ALKBH2, ALX1, ALYREF, AMD1, AMDHD1, AMMECR1, AMN1, ANAPC5, ANAPC7, ANKLE1, ANKLE2, ANKRD13B, ANKRD16, ANKRD18B, ANKRD27, ANLN, ANP32B, ANP32E, AOC2, AP2S1, AP3M2, APEX2, APOBEC3B, APOO, ARG2, ARHGAP11A, ARHGDIG, ARHGEF39, ARL1, ARL4A, ARL4C, ARL5B, ARL6IP1, ARL6IP6, ARL9, ARPC3, ART3, ASAP1, ASB13, ASCL2, ASF1A, ASF1B, ASNSD1, ASPM, ASTL, ATAD2, ATAD5, ATF1, ATF4, ATF5, ATG101, ATOH7, ATP23, ATP2B1, ATP5F1A, ATP5F1B, ATP5MC1, ATP5MC3, ATP6V1E2, ATP8B3, AUNIP, AURKA, AURKB, AVEN, B3GALNT1, B3GALNT2, B3GNT4, B4GALNT1, B4GALNT2, B4GALNT4, B4GALT2, B4GALT6, BAG2, BAIAP2L2, BAK1, BAMBI, BARD1, BARX1, BCCIP, BCL2L12, BCL2L13, BEND4, BEND6, BEX1, BICD1, BID, BIK, BIRC5, BLM, BLMH, BMAL2, BNIP3, BOD1, BOLA3, BORA, BRCA1, BRCA2, BRI3BP, BRIP1, BRIX1, BRME1, BUB1, BUB1B, BUB3, BUD13, BYSL, BZW2, C12orf43, C12orf56, C12orf60, C12orf75, C17orf75, C18orf21, C18orf54, C19orf73, C19orf84, C1GALT1C1L, C1QL1, C1QL4, C1orf174, C21orf58, C2orf69, C2orf76, C4orf46, C4orf51, C5orf34, C6orf120, C6orf141, C6orf52, C8orf33, C9orf40, C9orf43, CACNA1I, CACYBP, CAD, CALHM3, CAMK2N2, CAND1, CARD14, CARMIL3, CARS1, CASP3, CASTOR2, CAVIN4, CBS, CBX1, CBX2, CBX3, CCDC138, CCDC15, CCDC150, CCDC163, CCDC18, CCDC34, CCDC51, CCDC59, CCDC77, CCDC85C, CCDC86, CCDC90B, CCDC91, CCN3, CCN6, CCNA2, CCNB1, CCNB1IP1, CCNB2, CCNE1, CCNE2, CCNF, CCNQ, CCSAP, CCT2, CCT4, CCT5, CCT6A, CCT7, CCT8, CDC123, CDC20, CDC25A, CDC25B, CDC25C, CDC27, CDC45, CDC6, CDC7, CDCA2, CDCA3, CDCA4, CDCA5, CDCA7, CDCA7L, CDCA8, CDCP1, CDH24, CDIN1, CDK1, CDK16, CDK2, CDK2AP1, CDK4, CDK5R1, CDK6, CDK8, CDKN2A, CDKN2C, CDKN2D, CDKN3, CDT1, CEACAM19, CEBPG, CEBPZOS, CEND1, CENPA, CENPE, CENPF, CENPH, CENPI, CENPK, CENPL, CENPM, CENPN, CENPO, CENPP, CENPQ, CENPU, CENPV, CENPW, CEP152, CEP20, CEP55, CEP72, CEP76, CEP78, CEP85, CERS1, CERS5, CFAP20DC, CFHR3, CGAS, CGREF1, CHAC1, CHAC2, CHAF1A, CHAF1B, CHCHD2, CHCHD3, CHEK1, CHEK2, CHORDC1, CHRAC1, CHRM4, CHRNA3, CHRNA5, CHST8, CHTF18, CIART, CIB2, CIBAR1, CIP2A, CKAP2, CKAP2L, CKAP4, CKAP5, CKS1B, CKS2, CLGN, CLN6, CLNS1A, CLP1, CLPB, CLSPN, CLTCL1, CMAS, CMC2, CMSS1, CNIH2, CNOT9, CNPY4, CNTLN, COA7, COCH, COIL, COL26A1, COL2A1, COL9A3, COLEC11, COLGALT1, COPS3, COPS7A, COPS8, COPZ1, COQ10B, COQ2, COQ3, COQ5, CORO1C, COX6A1, COX8C, CPAP, CPNE1, CPOX, CPSF3, CPSF4, CPT1C, CRABP1, CRISPLD1, CRKL, CSE1L, CSKMT, CSMD1, CSNK2A2, CSTF2, CSTF3, CSTL1, CTNNBL1, CTPS1, CTSV, CUL1, CUL2, CWF19L1, CYB5R4, CYCS, CYREN, CYRIB, DAB1, DARS1, DARS2, DAZAP2, DBF4, DBF4B, DCAF12L2, DCAF13, DCK, DCLRE1A, DCLRE1B, DCTN2, DCTN5, DCTPP1, DCUN1D5, DDIAS, DDIT3, DDN, DDX1, DDX10, DDX11, DDX18, DDX21, DDX39A, DDX55, DDX56, DEGS1, DEK, DENND1A, DENR, DEPDC1, DEPDC1B, DEPDC7, DERA, DGKE, DGUOK, DHCR7, DHFR, DHRS13, DHRS2, DHX35, DIAPH3, DIMT1, DKC1, DKK1, DLD, DLGAP1, DLGAP3, DLGAP5, DLX1, DLX2, DMC1, DMRT1, DMRTA2, DNA2, DNAJB4, DNAJB6, DNAJC2, DNAJC9, DNM1, DNM1L, DNMT1, DNMT3B, DNPEP, DNTTIP2, DONSON, DPEP3, DPF1, DPH2, DPM1, DPP3, DPYSL4, DRAXIN, DRD2, DSCC1, DSG2, DSN1, DSP, DTD1, DTD2, DTL, DTYMK, DUS4L, DUSP11, DUSP14, DUSP15, DUSP2, DUT, DYNLL1, DYRK4, DZIP1, E2F1, E2F2, E2F4, E2F6, E2F7, E2F8, EBP, ECEL1, ECT2, EED, EEF1AKMT4, EEF1E1, EFCAB11, EFNA3, EFTUD2, EGLN3, EHBP1, EIF2B1, EIF2S1, EIF2S2, EIF3B, EIF3J, EIF3M, EIF4A3, EIF4E2, EIF4EBP1, EIF5, EIF5A, EIF5AL1, EIPR1, ELK1, ELOVL2, ELOVL3, ELOVL4, ELOVL6, EMC1, EMC8, EMC9, EME1, EMG1, ENO1, ENO2, ENOPH1, ENOX2, ENTREP3, EOLA2, EPHA6, EPHA7, EPHB1, EPOP, ERAL1, ERCC6L, ERFE, ERGIC2, ERLIN1, ERO1A, ERVMER34-1, ESCO2, ESPL1, ESRP1, EXO1, EXOSC2, EXOSC3, EXOSC8, EXOSC9, EYA4, EZH2, F12, FAAP24, FABP7, FADS1, FADS2, FAF1, FAHD2A, FAM111B, FAM133A, FAM161A, FAM163A, FAM169A, FAM171B, FAM216A, FAM220A, FAM222A, FAM234B, FAM3C, FANCA, FANCB, FANCC, FANCD2, FANCG, FANCI, FANCL, FANCM, FARSB, FASTKD1, FASTKD4, FBL, FBLL1, FBXO30, FBXO43, FBXO5, FDFT1, FDPS, FEN1, FERRY3, FGD1, FGF19, FGF8, FH, FHOD3, FIGNL1, FIP1L1, FIRRM, FKBP4, FN3KRP, FOXD3, FOXE3, FOXH1, FOXI3, FOXK2, FOXM1, FOXRED1, FOXRED2, FRG1, FSAF1, FSBP, FSD1, FTCD, FTSJ1, FUCA2, FUT1, FZD9, G2E3, GABPB1, GABRA3, GAD1, GAL, GAL3ST2, GALNT13, GALNT14, GALNT8, GALR2, GAPDH, GAREM2, GARS1, GART, GAS2L3, GATC, GBX2, GCFC2, GCH1, GCLC, GDAP1, GDF6, GEMIN2, GEN1, GFY, GGCT, GGH, GID8, GINS1, GINS2, GINS3, GINS4, GJC1, GLA, GLDC, GLMN, GLO1, GLRX3, GLRX5, GMNN, GMPS, GNAZ, GNB1L, GNG4, GNL3, GNPDA1, GNPNAT1, GOLGA6L7, GOLT1B, GOT1, GOT2, GPC2, GPD2, GPI, GPN1, GPN3, GPR156, GPR158, GPR161, GPR19, GPR3, GPR63, GPRC5B, GPRIN1, GPSM2, GPX7, GRIN2D, GRIP1, GRM4, GRPEL2, GSC, GSS, GSTM1, GSTO2, GTF2E1, GTF2E2, GTF2F2, GTF2H3, GTF3C2, GTF3C3, GTF3C6, GTPBP4, GTSE1, H1-10, H2AC25, H2AX, H2AZ1, H2AZ2, H2BC9, H3-3B, HADHA, HARBI1, HASPIN, HAT1, HAUS1, HAUS2, HAUS5, HAUS6, HAUS8, HBQ1, HBS1L, HCCS, HCN2, HDAC1, HDAC2, HDDC2, HDGF, HDHD5, HEBP1, HELLS, HENMT1, HES7, HIF1A, HIKESHI, HILPDA, HJURP, HK2, HLTF, HMBS, HMCES, HMGA1, HMGA2, HMGB1, HMGB2, HMGCR, HMGCS1, HMGN4, HMGXB4, HMMR, HMSD, HNRNPAB, HNRNPC, HNRNPF, HNRNPL, HOMER1, HOMER3, HORMAD1, HOXA1, HOXA10, HOXA11, HOXA3, HOXA6, HOXA9, HOXB13, HOXB7, HOXD13, HOXD8, HPDL, HPF1, HPRT1, HRK, HROB, HS1BP3, HS6ST3, HSF2, HSF2BP, HSP90AA1, HSPA14, HSPA1A, HSPA1B, HSPA4L, HSPA6, HSPA8, HSPD1, HSPE1, HSPH1, HTR2C, HTRA2, HYAL3, HYLS1, IDH2, IDH3A, IDI1, IFNE, IGF2BP1, IGF2BP2, IGF2BP3, IGSF1, IGSF9, IL12A, IL12RB2, IL1R2, IL1RAPL2, IL22RA1, IL23A, ILKAP, IMMP1L, IMMT, IMP4, INA, INCENP, ING4, INHBE, INSIG1, INTS13, INTS7, IPO5, IQCB1, IQGAP3, ISG20L2, ISL1, ISL2, ISM2, ISY1, ITGA2B, ITGB1BP1, ITGB3BP, ITPRIPL1, JMJD6, JPH3, JPT1, KANSL2, KARS1, KBTBD6, KCMF1, KCNB2, KCNG3, KCNH8, KCNJ14, KCNK2, KCNK9, KCNN1, KCNQ5, KCP, KCTD3, KDM1A, KDM3A, KDM4D, KHDC1, KHK, KICS2, KIF11, KIF14, KIF15, KIF18A, KIF18B, KIF1A, KIF20A, KIF20B, KIF21A, KIF22, KIF23, KIF24, KIF2C, KIF3C, KIF4A, KIF5A, KIF7, KIFC1, KIRREL2, KLF14, KLHL25, KLHL31, KLHL42, KLHL5, KLK1, KMT5A, KNL1, KNOP1, KNSTRN, KNTC1, KPNA2, KPNA3, KREMEN2, KRT20, KRT36, KRT83, KRTAP3-1, KYNU, L1CAM, L2HGDH, LAMB4, LANCL2, LBR, LCLAT1, LDAH, LDHA, LDHB, LDHC, LDLRAD3, LEP, LHX2, LIG1, LIG3, LIN52, LIN9, LINGO2, LIPT2, LLPH, LMAN2L, LMNB1, LMNB2, LMO1, LRFN4, LRP12, LRP4, LRP8, LRPPRC, LRR1, LRRC1, LRRC42, LRRC49, LRRC59, LRRC8D, LSM12, LSM5, LSM6, LTBR, LTV1, LY6K, LYAR, LYPD5, LYPD6, LYRM1, M6PR, MAD2L1, MAD2L2, MAEL, MAFA, MAGEA1, MAGEA8, MAGOH, MAGOHB, MAIP1, MAK16, MALSU1, MAMSTR, MANEA, MANSC4, MAP2K1, MAP2K6, MAP3K7, MAP7, MAP7D3, MAPK12, MAPK6, MAPK8IP2, MAPRE1, MARCKS, MARS1, MARS2, MARVELD3, MAST1, MASTL, MAT1A, MATN4, MCM10, MCM2, MCM3, MCM4, MCM5, MCM6, MCM7, MCM8, MCMBP, MCOLN3, MCRS1, MDH1, MDH2, MED10, MED12L, MED21, MED27, MED30, MED31, MEIOB, MEIOC, MELK, MELTF, MEST, METAP1, METAP2, METTL1, METTL4, METTL5, METTL8, METTL9, MFF, MGAT5B, MGME1, MIEN1, MIMS1, MIS18A, MIX23, MIXL1, MKI67, MKKS, MKRN3, MLF2, MLLT11, MMADHC, MMP12, MMS22L, MNAT1, MOB1A, MOB4, MOCOS, MOCS3, MORC4, MORF4L2, MOV10L1, MPHOSPH10, MPHOSPH6, MPHOSPH9, MPLKIP, MPP2, MRGBP, MRPL11, MRPL15, MRPL19, MRPL21, MRPL3, MRPL30, MRPL35, MRPL36, MRPL37, MRPL39, MRPL42, MRPL44, MRPL48, MRPL51, MRPS10, MRPS17, MRPS35, MRPS9, MRTO4, MSANTD3, MSH2, MSH6, MSI1, MSMO1, MSX1, MT1G, MT1H, MT3, MTA2, MTBP, MTCH2, MTERF1, MTERF3, MTFP1, MTFR2, MTHFD1, MTHFD1L, MTHFD2, MTIF2, MTMR2, MTPAP, MTPN, MTRFR, MTX2, MYB, MYBL1, MYBL2, MYC, MYCN, MYL6B, MYO19, MYO3A, MZT1, MZT2A, NAA15, NAA20, NAB1, NABP2, NAE1, NAGK, NAMPT, NANP, NAP1L1, NAP1L4, NARS1, NASP, NAT10, NBDY, NCAPD2, NCAPD3, NCAPG, NCAPG2, NCAPH, NCAPH2, NCR3LG1, NDC1, NDC80, NDE1, NDUFA12, NDUFA9, NDUFAF4, NDUFAF5, NDUFAF7, NDUFAF8, NDUFB3, NDUFC1, NDUFS6, NECAP1, NEDD1, NEFM, NEIL3, NEK2, NELFCD, NEMP1, NETO2, NEURL1, NFIL3, NFYB, NGEF, NHLRC1, NIF3L1, NIFK, NIP7, NIPSNAP1, NIPSNAP2, NIT2, NKAIN1, NKIRAS2, NKRF, NKX1-2, NKX2-3, NKX2-8, NKX3-1, NKX6-1, NLE1, NLGN4X, NME1, NMU, NOB1, NOC3L, NOCT, NOL10, NOL11, NONO, NOP16, NOP56, NOP58, NPFFR2, NPM3, NQO2, NR2E1, NR5A1, NRBF2, NRBP1, NRIP3, NRM, NRTN, NSD2, NSDHL, NT5C3A, NT5DC2, NT5M, NTAQ1, NTSR1, NUDCD1, NUDT1, NUDT15, NUDT19, NUDT2, NUDT21, NUF2, NUFIP1, NUMBL, NUP107, NUP155, NUP205, NUP210, NUP35, NUP37, NUP43, NUP50, NUP54, NUP62CL, NUP85, NUP93, NXT1, NXT2, NYAP1, OBI1, ODC1, OGDHL, OIP5, OLA1, OOEP, OR2W3, ORC1, ORC3, ORC5, ORC6, ORMDL2, OSER1, OSR2, OTOF, OTUB2, OTUD6B, OTX1, OVOL3, OXCT1, P3H4, P4HA1, PA2G4, PABIR2, PACC1, PAICS, PAK1, PAK1IP1, PALB2, PAQR3, PAQR4, PARP1, PARP2, PARPBP, PARVB, PATL1, PAX9, PBK, PCBP2, PCCB, PCDHB6, PCDHGA1, PCGF6, PCLAF, PCNA, PCOLCE2, PDCD5, PDCL3, PDE6D, PDHA1, PDHX, PDIA6, PDK1, PDRG1, PDSS1, PES1, PEX5, PFDN2, PFDN4, PFKFB4, PFKM, PFKP, PFN2, PGAM1, PGAM5, PGBD1, PGK1, PHB2, PHF19, PHF6, PHGDH, PHTF2, PI15, PIANP, PIF1, PIGU, PIGW, PIM1, PIMREG, PINX1, PIPOX, PISD, PITPNB, PITX2, PIWIL2, PKIA, PKM, PKMYT1, PKP2, PLAC1, PLBD1, PLCXD2, PLEKHG4, PLEKHG6, PLEKHH1, PLK1, PLK4, PLOD2, PLRG1, PM20D2, PMAIP1, PNMA5, PNO1, PNP, PNPLA3, PNPT1, POC1A, POFUT1, POGLUT2, POGLUT3, POLA1, POLA2, POLD1, POLD2, POLD3, POLE, POLE2, POLE3, POLE4, POLQ, POLR1E, POLR1F, POLR1G, POLR2D, POLR3B, POLR3F, POLR3G, POMP, POP1, POP4, POP5, POPDC1, POPDC3, POT1, POU4F1, POU6F2, PPAT, PPFIA3, PPFIA4, PPHLN1, PPIA, PPID, PPIF, PPIH, PPIL1, PPIL3, PPM1G, PPME1, PPP1CC, PPP1R3G, PPP2R1B, PPP3R1, PPT2, PRAME, PRDM13, PREB, PRELID3A, PRELID3B, PREP, PRIM1, PRIM2, PRKAG1, PRKDC, PRMT1, PRMT3, PRMT5, PRMT6, PROB1, PRPF19, PRPF4, PRPS1, PRPS2, PRPSAP1, PRPSAP2, PRR11, PRR15, PRR19, PRR20G, PRR7, PRRT1, PRSS21, PRSS3, PRTFDC1, PSAT1, PSMA4, PSMA7, PSMB2, PSMC1, PSMC2, PSMC3, PSMC3IP, PSMD1, PSMD10, PSMD11, PSMD12, PSMD14, PSMD3, PSMD7, PSME3, PSME4, PSMG1, PSMG2, PSMG3, PSPH, PSRC1, PTCD3, PTDSS1, PTGES3, PTGES3L, PTH2R, PTMA, PTMS, PTPN2, PTPN20, PTRH2, PTS, PTTG1, PUM3, PUS1, PUS7, PWP1, PXMP2, PXYLP1, PYDC1, PYGL, PYM1, QSOX2, R3HDM1, RAB10, RAB23, RAB3B, RAB5IF, RAB6A, RAB7A, RABEPK, RAC3, RACGAP1, RAD18, RAD21, RAD51, RAD51AP1, RAD51C, RAD54B, RAD54L, RAE1, RALA, RAN, RANBP1, RANGAP1, RAP1B, RASL10B, RASSF6, RAVER2, RBBP7, RBBP8, RBL1, RBM17, RBM19, RBM28, RBMX, RBMX2, RCC1, RCC2, RCCD1, RCL1, RCOR2, RDH10, RDM1, RECQL, RECQL4, REEP2, RELL2, REPS1, REXO5, RFC2, RFC3, RFC4, RFC5, RFWD3, RGS20, RHBDL3, RHEBL1, RHNO1, RIMS2, RIMS4, RIOK1, RIPPLY3, RLIG1, RMI1, RMI2, RNASE10, RND2, RNF114, RNF138, RNF182, RNF2, RNF26, RNF34, RNF41, RNF8, RNFT2, RNGTT, ROBO1, RP9, RPA1, RPA3, RPAP3, RPE, RPF1, RPF2, RPIA, RPL10L, RPL17, RPL39L, RPP25, RPP30, RPP40, RPRM, RPUSD2, RRM1, RRM2, RRP7A, RSL1D1, RTKN, RTN4, RTN4IP1, RTTN, RUMY1, RUMY2, RUMY3, RUMY4, RUVBL1, RWDD4, RXYLT1, S100A5, SAAL1, SACK1D, SAE1, SALL1, SANBR, SAP30, SAPCD2, SASS6, SAXO5, SCAMP5, SCAND3, SCARB1, SCD, SCLT1, SCML1, SCML2, SCN2A, SCN5A, SDHAF3, SEC61A2, SEC61G, SEH1L, SELENOI, SEM1, SEMA5B, SENP1, SENP3, SEPHS1, SEPTIN3, SERBP1, SET, SETMAR, SF3B6, SFR1, SFRP1, SFXN1, SGO1, SGO2, SH3GL2, SHCBP1, SHISA8, SHISAL2B, SHMT2, SHOX2, SIGMAR1, SIM2, SINHCAF, SIRT5, SIX2, SIX3, SKA1, SKA2, SKA3, SKP2, SLAMF9, SLBP, SLC10A4, SLC12A8, SLC15A1, SLC16A1, SLC17A7, SLC1A5, SLC22A1, SLC25A12, SLC25A13, SLC25A15, SLC25A19, SLC25A3, SLC25A33, SLC25A39, SLC25A40, SLC25A43, SLC25A5, SLC27A5, SLC27A6, SLC30A8, SLC35G2, SLC38A1, SLC39A14, SLC3A2, SLC41A3, SLC44A1, SLC44A5, SLC4A1AP, SLC5A11, SLC5A6, SLC61A1, SLC6A15, SLC6A17, SLC7A1, SLC7A3, SLC7A5, SLC9B2, SLCO1B3, SLITRK4, SMAGP, SMARCB1, SMARCD1, SMARCD2, SMC1B, SMC2, SMC4, SMC6, SMCO2, SMIM10L1, SMIM13, SMIM45, SMIM8, SMKR1, SMN1, SMN2, SMNDC1, SMOX, SMS, SMUG1, SMYD2, SMYD5, SNAP91, SNCB, SNF8, SNORC, SNRNP27, SNRPA, SNRPA1, SNRPB, SNRPB2, SNRPD1, SNRPE, SNRPF, SNRPG, SNX12, SOD1, SOHLH2, SORD, SOWAHA, SOX30, SP6, SP8, SP9, SPAG5, SPATS2, SPC24, SPC25, SPDL1, SPDYC, SPESP1, SPHK1, SPINDOC, SPMAP2, SPPL3, SPRYD4, SPSB4, SPTSSB, SPX, SQLE, SRSF12, SRSF2, SRSF3, SRSF7, SRSF9, SSB, SSBP1, SSC4D, SSRP1, SSX2IP, ST8SIA2, STAMBP, STARD4, STARD7, STC1, STC2, STEAP1, STEAP1B, STEEP1, STIL, STIP1, STK24, STK26, STK38L, STMN1, STMP1, STRA8, STRAP, STRIP2, STYK1, SULT4A1, SUMF2, SUMO1, SUMO2, SUMO3, SUN3, SUPT16H, SUPV3L1, SUV39H1, SUV39H2, SV2A, SV2B, SVOPL, SYNCRIP, SYT1, SYT5, TAC3, TACC3, TADA2A, TAF11, TAF1A, TAF1B, TAF4B, TAF5, TAF6, TAF7L, TAFA3, TAGLN3, TARBP2, TARS1, TBC1D31, TBC1D7, TBP, TBPL1, TBX18, TCEAL5, TCF19, TCF24, TCFL5, TDG, TDP1, TDRD12, TDRD5, TEAD4, TEDC1, TEDC2, TEFM, TERF1, TERT, TESMIN, TEX101, TEX19, TEX29, TEX30, TFAP4, TFDP1, TFG, TFR2, TGIF1, TGIF2, TGS1, TH, THAP10, THAP12, THOC3, THOP1, THUMPD2, TICRR, TIGD1, TIGD3, TIMCC, TIMELESS, TIMM21, TIMM23, TIMM8A, TIMP4, TIPIN, TK1, TKTL1, TLX1, TLX2, TM7SF3, TMA16, TMBIM6, TMED2, TMEM106C, TMEM11, TMEM123, TMEM132A, TMEM145, TMEM171, TMEM177, TMEM178B, TMEM179, TMEM18, TMEM182, TMEM183A, TMEM185B, TMEM200C, TMEM216, TMEM237, TMEM270, TMEM38B, TMEM69, TMEM97, TMLHE, TMPO, TMSB15A, TMX2, TNFRSF1A, TNNT1, TOMM34, TOMM40, TONSL, TOP2A, TOPBP1, TPD52, TPGS2, TPI1, TPRKB, TPX2, TRAF7, TRAIP, TRAP1, TRERF1, TRIAP1, TRIB3, TRIM45, TRIM59, TRIM69, TRIM9, TRIP13, TRIT1, TRMT10C, TRMT6, TRMT61B, TRO, TROAP, TRPA1, TRPV3, TSACC, TSEN15, TSKS, TSKU, TSLIG2, TSN, TSPAN33, TTC27, TTC5, TTC7B, TTF2, TTI2, TTK, TTL, TTLL7, TTPAL, TTYH1, TUBA1B, TUBA1C, TUBA3E, TUBAL3, TUBB, TUBB2A, TUBB2B, TUBB4A, TUBD1, TUBG1, TUFT1, TULP3, TUSC3, TWF1, TWNK, TXNL1, TXNL4A, TXNL4B, TYMS, TYRO3, TYW2, U2SURP, UBA2, UBA6, UBAC1, UBALD2, UBE2C, UBE2E3, UBE2F, UBE2G1, UBE2L3, UBE2N, UBE2S, UBE2T, UBE2V2, UBE2Z, UBE3D, UBR7, UBXN2A, UCHL1, UCHL3, UCK2, UFD1, UGT3A2, UGT8, UHRF1, UMPS, UNC119, UNC93A, UNG, UPF3B, UPK1A, UPK2, UQCC6, UQCRC2, UQCRFS1, UQCRH, UQCRHL, URB2, URI1, USP1, USP14, USP39, USP5, UTP18, UTP4, UTP6, VANGL1, VAX2, VBP1, VCF1, VCX, VCX3A, VDAC1, VDAC2, VMA21, VOPP1, VPS29, VPS33A, VPS37D, VRK1, VRK2, VSTM5, VWDE, WASF1, WASHC3, WBP11, WDCP, WDHD1, WDR12, WDR3, WDR4, WDR43, WDR45B, WDR54, WDR62, WDR74, WDR75, WDR76, WDR77, WNK2, WNT10B, WNT16, WNT5B, WNT6, WRAP53, WRNIP1, WSB2, WT1, XCL1, XPNPEP1, XPO1, XPO5, XPOT, XRCC2, XRCC3, XTBD1, XYLB, YARS2, YBX1, YBX2, YDJC, YEATS4, YES1, YKT6, YWHAG, YWHAQ, YWHAZ, ZBTB5, ZC3H15, ZC3H8, ZC3HAV1L, ZC3HC1, ZCRB1, ZFAND2A, ZFHX4, ZFP64, ZGRF1, ZNF114, ZNF200, ZNF256, ZNF273, ZNF280A, ZNF280B, ZNF280C, ZNF286A, ZNF367, ZNF473, ZNF492, ZNF530, ZNF558, ZNF670, ZNF695, ZNF706, ZNF711, ZNF724, ZNF77, ZNF771, ZNG1A, ZNG1E, ZP3, ZPR1, ZRANB3, ZSCAN21, ZSCAN5A, ZUP1, ZW10, ZWILCH, ZWINT, ZYG11A
Column: 13062_2025_598_MOESM2_ESM.xlsx-Table_S8-clst_1

Paper: PMC11753169 (part 5 of 12)
